Paper: PMC7548924
Source: Rummagene, which extracts columns of genes from supplementary tables. Genes are given as human symbols even where the study used another organism, and not in the table's order.

Column: dee-0010-0094-s01.xlsx-Table_S1_SIn_values-Supplementary_Table_S1_The_SIN_table_used_in_the_analysis
Caption: controls. The SIN table used in the analysis is provided in online supplementary Table **S1**  Supplementary data  Click here for additional data file
Genes (562): SHMT1 TF NBL1 NAGA H2BC18 ASAH1 CTSL HGFAC PLG MYDGF MPST B4GALT1 SHISA5 PRG2 ICOSLG CUBN APOA1 CD7 PTPRG ALDOA VASN APOM CDHR5 PSAP REG1A CD14 CEL HSPA8 C3 SCGB1A1 C4A CRIM1 GPRC5C CTSD BASP1 CDC42 CALCB CADM1 MGAM CST4 DEFA1 BGN POMC GLA C1RL BDH2 ITLN1 ACP3 COL1A1 NUCB1 SBSN NAGLU ENO3 CSPG4 MMRN1 B4GAT1 C4B IGFBP7 HMCN1 EFEMP1 PLAUR ACTBL2 GP6 CHMP1B LAIR1 CASP14 KIRREL1 PLXDC2 RAC2 IFT56 GGT1 BTD LRG1 FAM3C ACVR1B PLAU COLEC12 GSTA2 JCHAIN MCAM CDH2 AQP2 CBR1 HBA1 VTN OLFM4 DDR1 SULF2 AGT COL6A1 C9 YIPF3 UMOD RNASE2 MXRA8 CD9 ITIH1 TTR TNFRSF1B ICAM1 SERPINA3 PDGFRB PSCA GM2A PGLYRP2 DLST COL4A2 S100A8 GC GP2 ANGPTL6 GPX3 LCN1 ALDOC EPHB6 MIF F2 DSC2 ACTG1 COCH VDAC1 GPI CALB1 QPCT SPRR1A ANXA5 B4GALT5 DPT CFD PI16 OGN LYZ CTSH HBB CD44 COMP ANTXR1 LCN2 AHCY IGFBP2 LAMP1 YWHAE ENDOD1 HBD PTGDS LTBP1 DNASE1 GRN CXCL12 PPIB GLB1 NEGR1 AOC1 FOLR1 SDCBP RETN FAM221A SERPINA5 PENK PRCP FZD4 PGAM1 HLA-B PCOLCE AMY2B FBLN1 TMSB4X NUTF2 FABP5 PPIA CPE PHPT1 TPP1 PPT1 CFH CD58 CHGB HPX AFM WFDC2 ITIH4 GNL1 COL12A1 LAMC1 CFL1 MT1G AQP1 FGG CADM4 S100A9 ESAM HAVCR2 RPS27A ANPEP ATP6AP1 SPRR3 BCAM GAPDH ALDOB FN1 PRSS8 IGFALS CD248 APP FBN1 BHMT MSLN CD320 HEG1 LY6H EIF6 HEXA FCN2 PODXL CAPG CFI ALB HLA-A GPRC5B FABP3 APOA2 PIK3IP1 C8A SECTM1 C6orf120 ACTN2 CSF1 LYNX1 HSPA6 SIAE MUC1 CDH13 ACTN4 CHL1 PFN1 FBLN5 AZGP1 MFAP4 SPOCK2 CHMP4B VCAM1 THY1 ANXA2 ZG16B HYAL1 SOD1 A2M CSTB MT1X GSTT1 RBP4 LDHB LAMA5 SERPINF1 C7 CPN2 APLF SLURP1 PRDX1 GDF15 GOLM1 LYVE1 HSP90AB1 PRDX2 NPC2 EGF CP PRDX6 CD84 PROZ DPP7 ACY1 SFN VMO1 COL15A1 CTSZ LTF IGFLR1 VSIG4 CLEC4G EFNA1 CPVL GNB1 KNG1 CD93 PKM PCDH1 CA2 CNTFR SGSH FUCA1 QSOX1 MELTF BTN2A1 ACP2 SDC4 CD177 HP IGSF8 GOT1 OLR1 RTN4RL2 HSPA1A NEO1 NECTIN2 S100A11 BAMBI HSP90AA1 GBP4 GSTP1 CD300LG CD59 SPINK5 IL6ST HAMP SPP1 SERPINC1 FCGR3B MIA3 ANGPTL2 CALML5 SERPINA4 ICAM2 MUC20 RDX PRNP DAG1 CPZ HRG ENPEP KCNG2 FAM151A YWHAZ CLU GAA ATP6AP2 GGT6 CLEC14A SLC3A2 RNASET2 LTBP2 GSN ITGB1 ORM1 SCUBE1 IGLL1 TNFRSF10C AKR1A1 IGFBP3 CILP AMBP CIT B2M TFF2 SERPINA1 PDGFRA LRP1 PGA3 CHMP2A DDAH2 ASS1 PGLYRP1 SERPINA6 NHLRC3 ITIH2 SFRP4 FBLN2 LRP2 CDH6 CA1 EPHB4 AGRN PAPPA2 NGFR LTBP4 APCS MRC2 CD27 GGH ENO2 ROBO4 TMED7 NECTIN4 FGL2 S100A6 AHSG EZR LYPD6B CDH16 SELENBP1 GUCA2A CILP2 PIP EPHA7 FXYD2 HLA-C FGA EFEMP2 APOH PECAM1 SH3BGRL3 CD300E AKR1B1 LMAN2 THBS4 MAN2B2 PGLS COL6A2 MADCAM1 SPINK1 NAPSA CRISP3 FCGBP KLK1 GPC3 PEBP1 NHERF1 CETP CFHR1 COL18A1 PAK3 ACTB PROCR SLC28A1 CDHR2 SCUBE2 ENO1 CTSB PRG4 DLK1 ATRN A1BG ANXA11 CD300A THBD AMY1A RELT IDH1 PCSK1N TSPAN1 CHMP5 OSCAR GSTA1 CHGA CLEC3B NCAM1 ADAMTSL4 LGALS3BP IGLL5 TMEM256 ORM2 MDH1 LDHA PTMA FBP1 TXN SERPINA7 CRNN NEU1 SDF4 OPCML SERPING1 GPR180 ISLR ANXA1 MMP9 SPARCL1 CDH11 PDCD6IP LAMP2 PIGR PDGFB FCGR3A CTSA RNASE1 ARSA PGK1 SDC1 VGF PVR SORD DCD FSHB MMRN2 BID SPINT1 APOA4 APOE LGALS9B OGFOD3 TWSG1 PLD3 COL5A3 HSPA5 TPI1 DPEP1 NID1 CALM1 MEGF8 CTSC LUM APOD DPP4 TNXB MMP2 APOC3 MSN AMY2A TFF3 GFRA1 CST6 CCN1 CALR ABHD14B CD55 CPQ MAN1A1 GGACT YWHAG C16orf89 HEXB MASP2 GNS CCN5 SOD3 DEFB1 TNFRSF14 SERPINF2 THBS1 IFI30 INPP1 GALNS H4C1 CPM TFF1 FGB S100A7 MME AXL HSPB1 CFB SUSD2 ACAN CUTA H3C15 SIRPB1 COL6A3 HSPG2 CDH1 LGALS3 EFNB1 CST3 LPA LCAT TNC ACTC1 CNTN1 IST1 PNP CNDP2 SERPINB3 FLG
